Source: Rummagene, which extracts columns of genes from supplementary tables. Genes are given as human symbols even where the study used another organism, and not in the table's order.

Genes (5): TMEM61, CLSPN, RRM1, POLR1G, CADM1
Column: msb201025.pdf-8-Unnamed_0

Genes (40): LGI2, GNAI1, CLSPN, COL9A3, PDE6H, ADH7, CADM1, NUP62, RUVBL2, TSEN54, SOCS2, CA14, SNX29, NACAD, KMT5A, CYP4F12, INHA, TMED5, PRIM2, CAPN15, SLC25A23, NCR1, NOX4, RASA1, PTPRZ1, LILRB1, TMPRSS9, YWHAZ, KRTAP5-10, FOSL1, SPATA20, KCNK16, PEX13, RRM1, NRROS, HLA-DQB2, TMEM61, GZMM, CCN1, PSMD10
Column: msb201025-s2.xls-cluster1-hgnc
Caption: Supplementary Table XIII

Genes (26): GNA12, RPA2, KRTAP10-9, FITM1, ANKS3, CENPI, RPA3, MAP1LC3C, ITIH5, PAPPA, NR2C2, CDCA8, WDR33, NCR3, KERA, PLXNA4, AHSP, CFL1, TEKT1, MCM10, PSMD3, PAAF1, ZFP69B, RPA1, ADCY7, DTL
Column: msb201025-s2.xls-cluster2-hgnc
Caption: Supplementary Table XIII

Genes (25): DHRS13, GTF2IRD1, GREM2, SELENOW, KIF3C, EPS8L2, GALNT17, ATG9A, TANC2, KLK15, KLRC4, NECTIN3, TIMM13, ITGA4, P2RX6, ADRB2, CLEC5A, LSM3, TMED4, LRFN4, TDRD7, SLC16A1, CLIC4, THSD1, GALK2
Column: msb201025-s2.xls-cluster3-hgnc
Caption: Supplementary Table XIII

Genes (35): FGFR4, SPEF2, HHIPL1, GP9, DSCAML1, MATN2, RNF32, PRODH2, ARHGAP27, ABHD17C, PTPRF, ZFAND1, MAST4, CXXC4, CDH11, GUSB, SP6, EXOSC4, WFDC10B, RTN4RL2, STN1, ECHDC2, TOP3A, TXLNA, MAGEA1, ADGRA2, PAX7, JMJD6, HSD17B10, ELF2, PSMD6, LLGL2, HTR3B, ZFP64, ADGRG4
Column: msb201025-s2.xls-cluster4-hgnc
Caption: Supplementary Table XIII

Genes (72): TGIF1, ATP1B3, DUSP18, ARHGEF4, SCN1A, SCNM1, FUCA2, ZNF207, RNF182, WRAP53, TMEM132E, ETV5, PPP4C, ASH2L, LTBP3, RPS16, GPRC5B, ZYG11A, EMG1, PPCDC, VASH2, NRN1, GPR25, CLEC11A, ELF3, RCN3, LSR, FOXS1, CBLL1, PRKAB1, EDC3, KEAP1, MYNN, CYP4F3, CCR4, GRAP, STK40, ARL14, IRF1, SYT11, HAAO, LY96, CARD10, ZNF358, MEF2A, CUTA, MID1IP1, RTL8A, COL9A1, TMEM156, BZW1, IFNA8, SLC28A3, NDUFA7, MAST1, WWP2, ATP5MC2, INTS6, ANKRD31, RPS6KC1, SYNC, SUSD4, FOXH1, EIF3E, OAS1, GPR50, ITGA1, KAT7, ANKRA2, POLR2G, GOT1, DHH
Column: msb201025-s2.xls-cluster5-hgnc
Caption: Supplementary Table XIII

Genes (30): PTDSS2, SH2B2, LRRC61, HELZ2, LIX1, TESK2, TEKTL1, ABHD17C, S100P, COL6A1, ELMO2, PAX7, RNF208, DERL2, CASP1, FBRS, FNTB, SPATS1, SLC41A3, FANCB, ADGRG4, THRB, SCYL3, GPS1, NDST3, GRIP2, PLEK, SUPT6H, PXMP2, CGRRF1
Column: msb201025-s2.xls-cluster6-hgnc
Caption: Supplementary Table XIII

Genes (29): TPX2, SF3B6, APBB1IP, PRPF6, CEP192, SF3A1, CDK9, CFL1, SON, MFAP1, RBM8A, CENPI, HIVEP3, CEP164, CDCA5, WDR33, CXCR5, CRNKL1, SGO1, CDCA8, AHSP, GABRA3, DONSON, PSMD3, NUF2, PLK1, ARHGAP20, NCR3, NR2C2
Column: msb201025-s2.xls-cluster7-hgnc
Caption: Supplementary Table XIII

Genes (42): MINDY1, VDAC2, PLA2G2E, SLC4A2, NARS2, KCNJ8, IER2, SPATA21, PRPS1, OGG1, RAB15, DNAI4, TMOD1, DHRS12, VPS33B, NUP50, FCRLA, TCHP, TMEM106C, FOXP1, RSPO1, SLC24A5, ANOS1, KDM6B, PPOX, EXOSC8, TESK1, POLR3H, ZNF490, QTRT1, PHF8, ZW10, MPP3, ATXN1, CRYBB3, USH1C, DDI2, NTN3, CLEC7A, IL4I1, PAN2, GRK2
Column: msb201025-s2.xls-cluster8-hgnc
Caption: Supplementary Table XIII

Genes (46): LMNTD1, SF3A1, IGFBP7, CNOT12, ENPP7, FSTL1, FSTL3, ZCWPW2, TRPC4, RAD21, PARP10, KIF1C, DDX42, THAP6, ABHD13, ECEL1, FBXL19, IGSF3, FITM1, BRIX1, ZKSCAN8, XAB2, CD207, SFPQ, MC3R, CAPZB, ZIC3, DUX4, PSMA3, ONECUT3, TOE1, RBM17, SYTL4, CCDC124, LMOD2, CDX1, SLC1A3, RNF41, POFUT1, LGI4, TOLLIP, RETREG1, LETM1, SLITRK3, BTN3A1, ZNF92
Column: msb201025-s2.xls-cluster_9-hgnc
Caption: Supplementary Table XIII

Genes (73): TMPRSS11F, KCNMB4, NAMPT, RRS1, CREBBP, SUMO2, TMEM132D, UBXN4, ENOX2, PRR7, CD5L, RP9, SCRT1, TPRG1, SMAD1, ANKRD17, INVS, LILRA2, OR4N2, PLOD2, REXO4, BAALC, L3MBTL3, KLHL3, EPHB6, MAML3, NSUN4, AFAP1, MYH3, CNN2, PRKX, UPF2, TSNAX, HLA-DPB1, MAPK14, SARNP, STARD13, FOSB, DYRK1B, SCD5, TMEM117, TFEC, BTBD16, TMEM40, SLC19A1, PROKR2, TRIM62, PRR16, SIRT1, WDR70, TNKS2, ECHDC3, STK32B, FBLN1, RBP5, GPATCH8, RASA3, CDH4, PHACTR1, ZNF319, NPFFR2, ZMAT5, MIPEP, COL17A1, RXFP4, APOBEC1, MYO3A, PRDM8, ITPRIP, RNF14, MRPS28, IL22RA2, PASK
Column: msb201025-s2.xls-cluster_10-hgnc
Caption: Supplementary Table XIII

Genes (60): ASGR1, ACR, GLB1L2, SRP68, NEURL2, CCDC85B, F7, SSR1, APBB1IP, TMEM94, SNRPB, VIPR2, DLK2, CDCA5, PDCD5, BMP2, KRT24, DYDC1, SERPINA12, CXCL1, MPP7, PPP3R1, CBL, SRSF3, SLU7, SH3PXD2A, ACSL4, CLN5, H2AC16, IVL, KRTAP11-1, SMU1, NKX2-2, MPZL3, DONSON, SF3A1, KIF6, KIAA0753, GABRQ, ZBTB2, ZNF565, CDK9, CFAP57, SKA2, SNRPD2, TUBG1, TMEM134, DCTN4, PPP1R21, LRRC34, CIB2, SYNGR2, EXOSC3, IGSF10, GTF3C5, TCP1, RRH, PSMD11, SNRPD1, DCUN1D4
Column: msb201025-s2.xls-cluster11-hgnc
Caption: Supplementary Table XIII

Genes (52): GLIS1, ZSCAN18, APOC4, RAP1GDS1, C1QL4, MRPL9, RAB43, LANCL1, ZCCHC9, TNFAIP3, MTHFS, PTPRE, DENND4A, ODF2, SLX4, IMPA1, SOD3, OSR1, ACOXL, TRIAP1, OR2M2, IER3IP1, PRM3, DDN, CARS1, SH3BP5L, VN1R4, CIZ1, CDK3, POLR1C, SCAMP5, PRKRIP1, KLK9, KLHL24, AIMP2, PIM1, GLI4, CHST13, ARHGEF9, NSUN2, TNFSF14, GUCA2A, CD99, TMEM100, DDX5, SNCB, PLK3, JUND, PFKM, TMEM38A, PGPEP1, TMEM50A
Column: msb201025-s2.xls-cluster12-hgnc
Caption: Supplementary Table XIII

Genes (40): MAP7D3, RPS19BP1, CHAC1, MYH6, ZNF331, TBC1D31, ZER1, GPR3, ABCD3, TRIM33, DTX1, RBM4B, SLPI, RALBP1, CNGA3, DDI1, TXNDC2, ELFN1, TM6SF2, TLNRD1, PTGES, HSPA12A, IRF3, RAP2C, EMC1, LSM2, RABEP2, INTS1, FOSL2, AIRE, SOX7, RGS7BP, PRRG2, GGT7, EMC8, TTC31, NOG, NFIC, POLL, FMN1
Column: msb201025-s2.xls-cluster13-hgnc
Caption: Supplementary Table XIII

Genes (27): DENND1C, ITK, STRA6, TONSL, MGAT5, MYH9, CDC26, EPS8L3, MARCHF10, OR2H2, LCE1E, CCDC86, ATP7A, TTLL8, PTRH2, OR2AE1, NHLH2, GOLPH3L, SLC1A6, TSKS, IRAK1BP1, H3C3, NNT, KIRREL1, PEX26, ADAMTS18, JPT1
Column: msb201025-s2.xls-cluster14-hgnc
Caption: Supplementary Table XIII

Genes (51): FGF16, ANGPTL5, U2AF2, PUF60, ZNF679, FAM110B, TMOD4, ETV7, THOC5, A2M, CRISP3, DNAJB4, RPAP2, BAZ2A, CA5B, STXBP3, KAT8, DQX1, RASAL2, NES, SLC20A1, KNTC1, ATG14, BCL2L1, MKNK1, LIAS, ZNF266, MAN2C1, PSIP1, AGBL4, ABCB8, ANXA4, IL36G, PTGES2, SNX19, WRN, SLCO2A1, H1-6, LBR, STARD10, RASGRP1, BIRC7, TGM4, MYSM1, ITPKA, DLL4, SLC6A14, CYB5R1, MLLT1, PGLYRP2, WNK3
Column: msb201025-s2.xls-cluster15-hgnc
Caption: Supplementary Table XIII

Genes (22): GARIN5B, SIGIRR, GRK3, PLCXD3, ATP2C1, CRYBA2, BHLHE22, SLC2A13, SLC27A5, TMEFF1, SLC25A30, DAGLB, SLC7A1, CERS6, HHEX, HERC1, PLCZ1, ZNF160, ZNF616, SMARCE1, DMPK, TNFRSF1A
Column: msb201025-s2.xls-cluster16-hgnc
Caption: Supplementary Table XIII

Genes (76): LMO2, HMCN2, SPEG, IFT22, KLC2, CSK, ACSL1, TRUB2, ADAMTS4, ZNF638, DCAF8L1, VIT, CACNB2, SLC71A2, RFK, SELENOK, PAQR6, MIF, SCYL2, MIS12, CALY, RAB6A, AGGF1, AP3M1, GLP1R, SPMIP8, CDC42BPB, SLC13A5, CCNY, PCNP, ZNF500, PTGFR, CKS2, UQCR11, METRN, DNASE1, SIRPD, LRP5, WFDC2, ZXDC, UBE2NL, DHX34, SBNO1, ARF4, CLGN, MPI, ZBTB48, SCGB1D4, FXN, ZKSCAN2, GIGYF1, ZNF48, SPATA31C1, MFSD11, PTCH1, CD244, CPA5, ABO, OR6C2, RIMS2, CDC42EP4, GSTM2, RFX7, TMCC1, EMILIN3, SMAD7, MMP10, ZNF234, ZMYND10, MS4A6A, ELAC1, ELMOD3, COLEC12, SCLT1, GRIN2C, MRPS18B
Column: msb201025-s2.xls-cluster17-hgnc
Caption: Supplementary Table XIII

Genes (276): UBOX5, NCR1, MLN, SF3B1, KCNN3, SOCS7, SNU13, PRDM8, RAB3D, SLC2A13, RAD51, HEBP1, TYW5, APBB1IP, CFL1, KCNK16, TSPAN9, ELMO2, ATP7A, NEDD8, TMBIM4, KIF20A, PSMD1, CLTC, RPL38, DDI2, TAGLN, CCDC191, CAPN15, KMT5A, PEX26, HDAC1, RPLP1, COX6A2, KEAP1, KIF11, CKAP5, RPL14, PTPN13, SLC45A2, CDKN2A, TLN1, NANS, GPHRA, MSTN, KIF15, DONSON, RAP2C, ZNF331, KIF12, EDDM3B, EIF4A3, NUCB1, GABRA3, ARFGEF1, TMPRSS9, COPZ1, NR2F6, FOSL2, SPIN2A, MAGED1, COPB2, CR2, VAX1, TMOD1, GOLPH3L, COPB1, PCDHB7, SESN3, CXXC4, SPIC, RPSA, RPS28, CADM1, RPS21, BUD23, NDC80, SCGB1A1, PCDHB9, PGLYRP2, FGFRL1, RPL7A, CHST5, RPLP0, HLA-DQB2, IFT38, GNAI1, SKA3, CENPI, GCNT1, ORC4, GIMAP5, USP18, ANAPC7, PAX2, SPTA1, C1QA, CLN8, PIK3R4, RPA3, PSMD8, PNMA8A, NOX4, ASNSD1, DIPK1B, NDUFA7, CYBRD1, EIF3I, CARS1, H2BC17, RPS13, TNFRSF1A, CASP8AP2, ELAC2, TNPO2, SF3B4, RND3, RPL4, TRIM9, POP1, TMEM61, RPL28, NSD3, RPL39L, KERA, MAGEE2, EIF3C, ASPH, RPS24, RPL35, ADAMTS18, GUCA2A, NKD2, KIF23, TRPM8, PEX11A, FGF22, ARCN1, ABCB10, MCRIP1, KIF13A, RPL10L, PTPRE, PKIB, CNTFR, TRIM17, GNA12, LEPROT, PEX13, COPG1, POLR2A, SF3A3, ESF1, POLE, CGRRF1, SYTL2, CRNKL1, AGXT2, RPL18, BCAR3, MAGEH1, MGAT5, TUBE1, CHST12, AHSP, RPS11, FOSL1, RPL8, JPT1, INF2, RPS9, CEP192, SHCBP1, NECTIN3, BRD9, KCNT2, CLSPN, ZNF585A, MAST1, RUVBL2, FBXL6, TPX2, ACER3, NXF1, COL9A3, EPSTI1, HTRA2, FIBIN, SON, WEE1, RPS3A, RBBP9, COPA, KLK1, MSL3, MT3, CHN1, SPP2, RPL34, PCDHB10, SUPT6H, RIC8B, CDCA8, RPH3AL, NEDD4, PPP1R16A, NGFR, PDE4DIP, PEG3, JMJD6, MAX, MC1R, POLR2F, SMURF1, RPA2, SLC26A1, NSUN4, USP1, MAGI1, RPA1, MAGEE1, TRAIP, SLC39A2, CEP57L1, NINJ2, SF3B6, CENPE, NUF2, NFIA, MYH9, DUX1, GFM1, RPS29, LILRB1, SHROOM2, MID1IP1, ELL3, PQBP1, RPS19, DYNC1I2, CDCA5, SLC3A2, CDC42, ZNF595, MRGBP, UBE2D2, CLDN11, PTGES, RPL24, PPP4R4, KCNIP1, RBM8A, PSMD3, POLR1G, H2AC8, DNAJB9, NOS3, ANLN, GTF3A, MFAP1, PLK1, GDF3, RPS5, RAPH1, METTL22, NUMBL, HIPK2, P3H4, FZD2, RPL30, CAPRIN1, SMU1, CDC37L1, CHEK1, BCL2L1, GZMM
Column: msb201025-df3d.txt--hgnc

Paper: PMC2913390
